Paper: PMC5918594 (part 6 of 6)
Source: Rummagene, which extracts columns of genes from supplementary tables. Genes are given as human symbols even where the study used another organism, and not in the table's order.

Column: JLB-103-681-s006.xlsx-Supplemental_Table_1-Unnamed_20
Caption: Supporting Information  Click here for additional data file
Genes (133): ADAR, AIM2, AOAH, AP5B1, APOBEC3D, APOBEC3G, APOL6, ARID5A, ATG2A, ATP10A, AXL, BET1L, BMPR2, BST2, C1QA, CABP2, CASP9, CCDC97, CMPK2, CXCL11, DHX58, DRC4, EIF2AK2, EPSTI1, FBXO6, GADD45B, GIMAP4, GMPR, GPR35, GRIN2D, HELZ2, HERC6, HEXIM1, HSD17B1, IFI35, IFI44, IFIH1, IFIT1, IFIT2, IFIT3, IFITM1, IGHMBP2, IRF7, ISG15, JUND, JUP, KIAA0319L, KIAA1958, KLHDC7B, LAP3, LILRA5, LILRB4, LRP10, LRRK2, MARK4, MED25, MEFV, MINK1, MOB1A, MX1, MX2, NAPA, NEK8, NFAM1, NLRC5, NMI, NUPR1, OAS1, OASL, OSCAR, P2RY6, PARP10, PARP9, PARS2, PATL1, PDGFRL, PHACTR4, PLEKHN1, PML, PNPT1, PPM1K, PRKCD, PRKD2, PRR12, PSME1, PSME2, RAB8A, RBCK1, RBMS2, RIGI, RNF213, RSAD2, RTCB, RTP4, RUBCN, SAMD9, SAMD9L, SCO2, SERPING1, SERTAD1, SETD1B, SH3BP1, SHFL, SIGLEC10, SMARCC2, SP110, SP140, SPATS2L, STAP1, STAT1, STAT2, TAP1, TLR3, TNFSF10, TNFSF13B, TNK2, TOR1B, TRIM21, TRIM22, TRIM5, TTLL10, UBA7, UBE2L6, UBXN10, USP18, VSIG10L, VSIR, WAS, XAF1, YJU2, ZC3H3, ZCCHC2, ZNF101

Column: JLB-103-681-s006.xlsx-Supplemental_Table_1-Unnamed_23
Caption: Supporting Information  Click here for additional data file
Genes (72): AK6, ALOX5AP, ANKRD36, ANLN, ARL6IP4, C2orf76, CALU, CCNA2, CDC16, CDC25B, CENPF, CENPH, CENPI, CEP55, CEP83, CERK, CHCHD3, CIART, CKAP2, CLCN3, DDIAS, DNAJC9, EIF3L, ERCC8, FAR1, FASTKD1, FUS, GAN, GNG12, GOLGA8A, H1-5, H3C11, H3C6, HBS1L, HEMK1, HJURP, HNRNPH1, HYCC1, IMPDH2, INPP5F, KLRG1, LGI2, LMNB1, MRPS16, MSN, MTFR2, NCAPG, NCR3LG1, NOM1, PCLAF, PHKB, PIGA, PPP3CB, RAB4A, RPL34, RPLP1, SHCBP1, SND1, SORL1, SRSF1, SRSF8, SUMF1, THAP12, TMED2, TOP2A, TUBB, USP46, VDAC1, WDR11, WSB2, ZDHHC2, ZNF26
